Paper: PMC5401806
Gene lists read by software from the paper's tables and supplementary files (Rummagene). Names were converted to human gene symbols, whatever the organism studied; row order is not kept.

Column: jrd-63-135.nxml--Name
Caption: Fisher Scientific; http://rnaidesigner.thermofisher.com/rnaiexpress/. Both sense and antisense RNA sequences for siRNA were commercially synthesized (**Table 1**)  Primers and siRNA sequences(ºC)TEAD4CDX2GATA3Oct-4NANOGIFNTHistone H2ATEAD4 siRNA
Genes (5): TEAD4, CDX2, GATA3, NANOG, POU5F1
